Paper: PMC9356142
Gene lists read by software from the paper's tables and supplementary files (Rummagene). Names were converted to human gene symbols, whatever the organism studied; row order is not kept.

Column: 41467_2022_31944_MOESM7_ESM.xlsx-Fig_S6h-Unnamed_0
Genes (15): ABCA3, ANK1, DACT2, GOLGA3, KCNQ4, LARGE1, MFGE8, PAQR5, PLCB4, RASAL2, RETREG1, SAXO5, SLX4, UROS, ZEB1
